Gene lists read by software from the paper's tables and supplementary files (Rummagene). Names were converted to human gene symbols, whatever the organism studied; row order is not kept.

Genes (25): ALCAM, ATP1A3, AURKB, BARD1, BLM, BRCA1, BRIP1, BUB1, BUB1B, CACNG2, CALM1, CAMK2A, CAMK2B, CCNA2, CCNB1, CCNB2, CDC20, CDC25A, CDC25C, CDC45, CDC6, CHRNA3, CHRNA5, CHRNA7, CHRNB2
Column: biology-12-01230.nxml--Co-Expression_Module
Caption: and all three databases estimated that there were 42 DEGs in the brown module (**Table 1**)  Co-expressed DEGs shared by 58 patients diagnosed with high-risk neuroblastomaGRIK5NRXN1RIMS1SCN1ASLC8A2SLC8A3SNAP25STX1ASYT1LIG1POLEPOLE2PRIM1PRIM2PTTG1RBL1RFC4RMI2SGO1SMC1ASMC3TERTTOPBP1

Genes (27): ACHE, ANAPC11, CDK1, CDT1, CENPE, CHEK1, CNTN1, CNTN2, DBF4, DNA2, E2F1, ESCO2, ESPL1, FBXO5, FEN1, GABRB3, GABRG2, GABRG3, GABRQ, GLRA1, GRIA4, GRIK2, GRIK3, KIF18A, KIF23, KIF2C, KNL1
Column: biology-12-01230.nxml--Gene_Symbol

Genes (27): CDCA5, CHRNB4, GRIN2A, HCN4, KCNJ12, KCNJ3, KCNJ6, KCNMA1, KCNN3, KCNQ2, KCNQ3, KCNQ5, MAD2L1, MCM2, MCM3, MCM4, MCM5, MCM6, MCM7, MYBL2, NDC80, ORC1, ORC6, PCNA, PKMYT1, PLK1, POLA1
Column: biology-12-01230.nxml--Unnamed_2

Genes (23): GRIK5, LIG1, NRXN1, POLE, POLE2, PRIM1, PRIM2, PTTG1, RBL1, RFC4, RIMS1, RMI2, SCN1A, SGO1, SLC8A2, SLC8A3, SMC1A, SMC3, SNAP25, STX1A, SYT1, TERT, TOPBP1
Column: biology-12-01230.nxml--Unnamed_3

Paper: PMC10525871
